Gene lists read by software from the paper's tables and supplementary files (Rummagene). Names were converted to human gene symbols, whatever the organism studied; row order is not kept.

Genes (4): SH3TC2, PMP22, HSPB1, MPZ
Column: ENE-32-e70188-s001.docx-0-CMT_subtype

Paper: PMC12062869
